Paper: PMC8125802
Source: Rummagene, which extracts columns of genes from supplementary tables. Genes are given as human symbols even where the study used another organism, and not in the table's order.

Column: cancers-13-02260.nxml--Unnamed_2
Caption: protein spot changes between the three study groups (FDR-adjusted p < 0.05; Figure 2; **Table 2**)  2D-DIGE-identified proteome alterations in platelets from patients with brain and lung cancer compared to healthy controlsGene NameALBSPARCCALR65,30064,38563,49361,91960,22856,32457,598F13A183,267ERP29HSPA573,539EIF2S1FERMT3FGG56,048GSNITGA2B88,938ITGB375,464P4HB61,026PDIA358,443GDI1TFTLN1YWHAEYWHAZ
Genes (19): PDIA3, GSN, P4HB, TLN1, YWHAZ, F13A1, GDI1, FGG, YWHAE, ALB, ITGA2B, ITGB3, ERP29, FERMT3, HSPA5, SPARC, EIF2S1, CALR, TF
